Paper: PMC7756535
Gene lists read by software from the paper's tables and supplementary files (Rummagene). Names were converted to human gene symbols, whatever the organism studied; row order is not kept.

Column: kjpp-25-1-1.nxml--Genes
Genes (17): ATRN, ATXN2, BAG3, CERS6, COL17A1, EXT1, GRID1, HTR2A, KCNMB2, MTSS1, NOVA1, PKP2, RGS10, SLC35F1, TMEM232, UBE2V2, UBE3A
